Source: Rummagene, which extracts columns of genes from supplementary tables. Genes are given as human symbols even where the study used another organism, and not in the table's order.

Genes (17): FLT1, KDR, EGFR, MET, FLT4, IGFBP3, FGF7, IL7, IGFBP6, PGF, EGF, CSF3, IL2, HGF, IGFBP5, KITLG, VEGFD
Column: 41467_2022_35241_MOESM1_ESM.pdf-0-Growth_factor
Caption: PBS and vehicle controls, significantly increased the oxygen concentration in cell culture (Supplementary Fig. **S1**)  Supplementary Information

Paper: PMC9712419
